Paper: PMC5780765
Source: Rummagene, which extracts columns of genes from supplementary tables. Genes are given as human symbols even where the study used another organism, and not in the table's order.

Column: 12864_2017_4340_MOESM1_ESM.xls-Sheet1-Transcription_Factor
Caption: tested by RF were downloaded from the ENCODE project dataset [32] (see Additional file **1**)  Datasets used in this study. The ENCODE data we used in this study with the information of TFs, cell-lines, reference genome, peak caller information and the GEO Accession ID. (XLS 42 kb)
Genes (8): CEBPB, CHD2, EP300, JUND, MAX, MXI1, RAD21, TCF7L2
